Paper: PMC3201953
Source: Rummagene, which extracts columns of genes from supplementary tables. Genes are given as human symbols even where the study used another organism, and not in the table's order.

Column: pone.0025364.s007.xls-Export_results-Unnamed_3
Caption: on the market with the help of the software MetaCore (see Supplement S1 and **Table S4**)  Information on known drug targets retrieved from MetaCore ™. (XLS)  Click here for additional data file
Genes (101): TUBB8 MMP9 GART CEACAM5 TUBA3E TUBB2B EPCAM RELA CDK2 CD3D MMP7 TUBA4A ALB ESR1 ERBB3 MAP2K2 NQO1 TUBB1 TUBA1A FSHR PARP1 FLT1 DHFR TRAP1 TOP2A MTOR HSP90AA1 HBA1 BRAF CDK7 REL TOP1 TUBB4B CA9 RXRB CASP3 HSD3B1 CYP3A4 ABCG2 TYMS IGF1R TUBB3 HBA2 KDR CTSK RXRA CASP8 TUBA4B RXRG CD3E FLT3 CA1 ATIC MMP14 KIT HBB NR1H4 ERBB4 EGFR TUBAL3 HSP90B1 BCL2 RAF1 MUC1 PDGFRA ERBB2 RELB CDK9 PTGS2 TUBA3D TUBB2A MAP2K1 PDGFRB CA2 TUBB6 MMP2 ESR2 ABCB1 DPYD FLT4 VEGFA RET TUBA3C AR HSP90AB1 MMP1 TUBA1B TUBA8 TUBB TOP2B CYP19A1 GNRHR NFKB2 TUBA1C CD3G PTGS1 NFKB1 CDH2 LHCGR CASP9 FDPS

Column: pone.0025364.s007.xls-Export_results-Unnamed_16
Caption: on the market with the help of the software MetaCore (see Supplement S1 and **Table S4**)  Information on known drug targets retrieved from MetaCore ™. (XLS)  Click here for additional data file
Genes (67): PTGS2 MMP14 MTOR FLT4 CDH2 AR RXRB ERBB4 MMP1 PDGFRB CA2 HBB ABCG2 FDPS ATIC FSHR NFKB1 HSD3B1 TUBA1C TUBB CDK9 DHFR MMP7 ESR1 CYP19A1 FLT3 RAF1 PDGFRA CA9 GNRHR TUBA1A IGF1R RXRA ESR2 DPYD MMP9 TUBB4B BRAF TOP2A TUBB2A TUBB6 FLT1 TUBB2B CTSK NQO1 TOP1 REL RELA MAP2K1 TYMS CDK7 HSP90B1 ALB KDR CYP3A4 ABCB1 KIT MMP2 TRAP1 TUBB3 RXRG TUBB1 LHCGR HSP90AB1 EPCAM PARP1 CEACAM5

Column: pone.0025364.s009.xls-Sheet1-symbol
Caption: a closer look at the individual signatures derived from the consensus signature (Tables S5, **S6**)  Predictive signature for the Mainz dataset. (XLS)  Click here for additional data file
Genes (69): EZH2 RAD54B CDKN2D TTK AURKA CCN4 SNRPC ORC6 TBCD GNAZ AURKB ABLIM1 TBXA2R RRM2 ZWINT MAG TUBA1B SMC4 RACGAP1 PLK1 SLC3A2 CCNF UBE2C PTMA NCAPG2 KIF20A LMNB1 UCHL5 DNM1 ECT2 PPIA PSMD13 CDK2 E2F1 TRIP13 NDC80 CDC45 FEN1 TFDP1 PRPF31 MELK CDC20 CCNB1 RFC4 DSCC1 CCNA2 CBX3 HNRNPD EWSR1 DDX39A MYBL2 H4C13 DTL TXNRD1 TOP2A PSMA7 TROAP PRKDC CENPF CDK1 SPAG5 CENPA DCN OIP5 TMPO RAD51 DPT PPFIA1 MCM10

Column: pone.0025364.s010.xls-Sheet1-symbol
Caption: closer look at the individual signatures derived from the consensus signature (Tables S5, S6, **S7**)  Predictive signature for the Pawitan et al. dataset. (XLS)  Click here for additional data file
Genes (77): CENPF KRT8 EZH2 TGFB3 STARD13 PFKL BYSL RAD51 EWSR1 ITCH CCT5 PSMC2 CDC45 CAV1 POLR2K MELK AURKA PLK1 CDK1 E2F1 SNRPC HSP90AA1 CCNA2 SPAG5 SHMT2 OIP5 RANBP9 CRABP2 DDX39A PRPF31 PML UCHL5 AURKB G6PD NDC80 ORC6 SNRPG MVK PRKDC TOP2A CDC20 DTL CCNB1 CENPA DNM1 PPIA RRM2 NCAPG2 CCNF KIF20A TUBA1B ATXN1 YWHAZ DSN1 FEN1 ECT2 ACTG1 TROAP SMC4 PPFIA1 MYBL2 UBE2C MCM10 CDK2 SNRPF PKMYT1 BRCA1 LMNB1 IKBKE CSNK2A1 PSMD12 TRIP13 TMPO RACGAP1 SKIC8 ZWINT FANCA

Column: pone.0025364.s004.xls-Sheet1-symbol
Caption: of this paper. Application of this algorithm yielded a consensus signature with 203 genes (**Table S1**)  Consensus signature. (XLS)  Click here for additional data file
Genes (202): TP53 CREBBP ALDH4A1 RING1 CCL5 CNTN2 RRM2 AURKB DLG1 ITCH BYSL RBPMS CCNB1 OIP5 CSNK2A1 CDKN2D CNKSR1 MAPT CCND3 G6PD TFDP1 FOS MST1 TROAP MPZ UBE2I MRPS17 LMNB1 COL2A1 EZH2 TTK ORC6 TOP2A CAV1 NCAPG2 ECT2 ITGAL AP2B1 AURKA DTL PPP2R5E VTN RAF1 PPIA PML PLAT MST1R KRT8 SNRPG GZMB ZCCHC8 DIAPH3 TNFSF13 FURIN TBXA2R RAP1GAP EIF2AK2 DPT TAL1 CDC45 ASIC2 POLR2K EP300 TUBA4A MEFV CCT5 PSMB10 IKBKE CENPF NME2 AKT1 KRT33A MAPKAPK2 PSMA7 RACGAP1 CDK1 YWHAG XBP1 ATXN1 MAG H4C13 DCN RAB6B PIGR CBX3 PDPK1 PFKL APP CENPA UCHL5 H4C6 VIM EWSR1 TOP2B PSMD12 SPTBN1 TMPO DNM1 E2F1 SPAG5 MYBL2 ORC3 ABLIM1 STARD13 YWHAZ PRKDC MCM10 PRKACA SLC3A2 COL4A2 PPP1CC TACC2 MYH1 SMC4 TBCD SPARC FANCA KIF13B ELF4 SMARCA2 ACTG1 BRCA1 DSN1 SHMT2 PPFIA1 EEF1A1 MYC PLK1 ERBB2 CDC20 RUNX1 PTMA TBC1D17 PSMD13 CGA PRKAR2A CASP9 SNRPC ODF1 UBE2C MAPK11 ARHGEF12 GNAZ TUBA1B SMAD9 FN1 E2F4 CCN4 MELK RAD54B ZWINT CCNA2 GSTM3 PRKAB1 ACTL6A STOM KIF20A PKM RPL4 GATA3 MVK GRB2 SUPT16H PSMC2 CXCR4 PRPF31 ITGB2 DDX39A RANBP9 IGFBP5 EGFR SNRPF PKMYT1 PINX1 ZNF362 HNRNPD TRAF6 KIF1B SP1 FGF18 LTBP3 RFC4 KCNAB1 LIN9 TGFB3 HSP90AA1 IGF2 TXNRD1 OGT TPT1 EIF1B TRIP13 DSCC1 CDK2 DCK FEN1 RAD51 CCNF SKIC8 NDC80 CAPN2 CRABP2

Column: pone.0025364.s008.xls-Sheet1-symbol
Caption: further had a closer look at the individual signatures derived from the consensus signature (**Tables S5**)  Predictive signature for the Ivshina et al. dataset. (XLS)  Click here for additional data file
Genes (110): PFKL KRT8 MAPT AURKB DPT UBE2C ITCH VIM SNRPG EEF1A1 SNRPF KIF20A DCK ASIC2 DCN CDC45 PPFIA1 HNRNPD TTK TMPO NCAPG2 STARD13 CENPF AURKA RFC4 TROAP PLAT FANCA CCNF MELK EZH2 UBE2I ORC6 RACGAP1 CCT5 CRABP2 CDC20 DSN1 HSP90AA1 GRB2 SNRPC SPTBN1 PSMD12 OIP5 RRM2 PLK1 ERBB2 LMNB1 E2F1 CDK1 SPAG5 BRCA1 RUNX1 PRKDC PKMYT1 UCHL5 DDX39A TUBA4A G6PD CENPA SHMT2 MVK MCM10 FN1 PSMD13 ACTL6A CAV1 TRIP13 CDK2 FEN1 KIF13B SLC3A2 PSMA7 DSCC1 CSNK2A1 POLR2K TUBA1B TPT1 FOS ZWINT CCNB1 RANBP9 BYSL VTN RAD54B ORC3 SMARCA2 PTMA MYBL2 CCN4 AKT1 PPIA CCNA2 FGF18 TXNRD1 TOP2A YWHAZ SMC4 SPARC DTL CAPN2 TBCD CBX3 ECT2 PRPF31 NDC80 EGFR CDKN2D RAD51 TGFB3
